Paper: PMC4934600
Gene lists read by software from the paper's tables and supplementary files (Rummagene). Names were converted to human gene symbols, whatever the organism studied; row order is not kept.

Column: v1.xml-Table_1-Gene
Genes (19): C9orf72, ATM, GNAO1, PDE10A, SCN8A, TBP, ADCY5, RNF216, ATN1, HTT, GPR88, XK, FOXG1, SYT1, FTL, VPS13A, JPH3, NKX2-1, PRNP
